Paper: PMC6274751
Gene lists read by software from the paper's tables and supplementary files (Rummagene). Names were converted to human gene symbols, whatever the organism studied; row order is not kept.

Column: ijms-19-03328.nxml--Gene_Name
Caption: in the inflammatory response, including interleukin-18 (IL-18), S100A12, and annnexin A1 (ANXA1) (Figure 4B, **Table 3**)  Proteins involved in inflammatory response that were upregulated in RVOSPP1AHSGPF4FGATHBS1FN1C4ACD163ITIH4ANXA1SERPINA1HPF2IL18C3HMOX1LYZS100A12LIPA
Genes (19): AHSG ANXA1 C3 C4A CD163 F2 FGA FN1 HMOX1 HP IL18 ITIH4 LIPA LYZ PF4 S100A12 SERPINA1 SPP1 THBS1
